Gene lists read by software from the paper's tables and supplementary files (Rummagene). Names were converted to human gene symbols, whatever the organism studied; row order is not kept.

Genes (1092): CDKN1C DOK3 TRAF3IP3 ARHGEF7 TRAF4 GABARAPL1 EPHX1 SUN2 SETD1B DPP9 PIK3CD PLA2G6 EIF2AK3 CYB5R1 CBX7 ERGIC1 CIRSR ARPP21 GNB5 HRK TSPAN12 SMAD3 LRRC70 LAT2 CEP295 DNAJB13 PSIP1 INKA1 TRAF3IP2 TSPYL5 FOXO1 HHIP VAMP5 BTBD7 ABHD17B GPR155 GUCY1A1 IRAK1BP1 HBP1 SELENOP PDE7B CLK4 SAMD8 ABCA1 H2BC18 LAX1 TRIM38 BCL2L1 ABTB1 HBS1L ITM2C MVP ARRDC3 HIPK3 NPC1 ZNF608 TXNDC16 CARMIL1 BRSK1 ATP1B3 ATOSA USP53 HEXIM1 NECAP1 GPRIN3 PALM2AKAP2 PEAK1 TRAF1 LIPT2 UHRF2 ICAM2 MAP3K3 UBE2J1 TTYH3 TUBB2B ADGRL1 APOL2 DNAAF4 RUNX1 GDF11 IFI16 TRPS1 H2BC9 TIE1 ANK1 GP9 SLC9A9 KDM1B PSAT1 PPP2R3A SPINK2 COL6A2 BTG3 RASGRP1 MKNK2 FGD6 LIG4 ZFX MAP7D2 SHISA5 CPNE2 TP73 EIF4A2 EPM2AIP1 MSL2 SKI YPEL3 PARD6A NCAPD3 PLA2G15 ZC3H13 KLF2 RAB15 PLCXD1 THSD7A SLC27A3 LIMD2 ARL10 TREML2 MAP1LC3B ZNF800 CYB5D2 HSPA4L USPL1 RGS9 MBNL1 ZCCHC3 SH3TC1 TYW2 CA11 TERF2 CGAS SPATA6 IKZF2 FEM1C ZNF217 IGSF8 RTL5 GPR146 ZBTB37 RAP2B SNX2 SLC12A6 MAN1A1 EPC1 ZSWIM8 GPR137C POLH WIF1 MOCOS IL15 HIVEP1 ZNF442 TPM2 SMARCA4 SH3GLB2 SEC24B AIRE E2F2 DNAJB4 STK35 IFNAR1 CDKL1 ARHGEF12 PLEKHM3 SCN9A MAVS H2BC5 KCNE3 CARF DYNLRB2 APBB1IP CYFIP2 WASF2 ACOT9 POU2F1 SNCAIP SERINC3 MLXIP SBF1 SFPQ MGA ADCY6 RFESD EVA1B PYGM CCDC112 TGFBR2 INPP5D PELI3 DDIT4 GCSAM ID1 PMEPA1 FBXW7 GABPB1 UTRN SYK CPM PYHIN1 RBM38 BRWD1 GOLGA3 ARHGAP21 GRK2 ZNF292 ZIK1 NFAT5 SNTA1 FSCN1 MLF1 HIVEP2 PHIP CMTM8 SYVN1 ZFP36L1 ZNF827 ANKRD11 B2M HTR2A MT-ND6 ZEB1 RALGAPA2 MEF2A IL7R RNF150 OTUD1 IFT74 ZNF436 FYN NR1D1 PNRC1 WDR35 LPGAT1 TBC1D24 SMCO4 CCDC174 TNS1 TSGA10IP SENP7 SOCS1 PTPN13 LYSMD1 ETV2 SETD7 PARP10 ZNF367 IFFO2 STX3 SATB1 RICTOR SP4 PDSS1 AKT2 AKIRIN2 ABCG2 CARD11 MT-ND4L PTK2B NRIP1 TCP11L2 FOXN3 C12orf75 DOCK1 CEP350 SERPINF1 NRP1 CLN8 SLC1A5 HIP1R ELK3 OSCP1 PMAIP1 MSI2 KLHDC1 PGGHG AOPEP RETREG1 FOXP4 TRIB2 NFKBID USP22 SNX25 TRIM44 FOXP1 SORBS3 SPOPL MYO6 SYNGR4 REXO2 CNST SMAD1 NR3C1 SAMD4A IER5L PLXNB2 INTS6 HR RAB40AL KIF25 PATJ CXCR4 MROH8 SH2B3 TCF7 CCL4L1 IGFBP7 KLF3 TOB1 MAP1A CASC3 AP5Z1 RAB9A B3GNT2 ELFN2 TOP2B CLIC4 NLRC5 GNG11 AKAP17A KCNA3 PHYH MT-CYB CEP131 GDAP2 EPB41L2 PAX5 TADA2B DNMT1 PARP4 KLHL28 FOSB ZFP30 SLC60A2 LEF1 ATAD2B DBF4B PHF1 RASSF5 KIF16B CDC42EP4 TTC7A GCC2 CARHSP1 GPRASP1 ACMSD FBXO32 NEIL3 ARL5B MYLIP CREM PLK2 HERC5 SYNM RABEP2 SLC25A37 BCLAF3 AGER NPM3 SPTY2D1 DNTT IFT70A IFI27L1 DEPP1 MCF2L AIRIM ABLIM1 RTN2 HSPB1 TES ZC3H6 HIPK1 KDM4B BIRC2 TMCC2 MT-ND5 MAML2 CCDC24 MEF2D WDFY3 LMO1 PLS3 NDE1 NT5C3B SIAE PER2 NT5C2 FAM110A RAPGEF1 LTBP3 SYMPK AP4B1 PNPLA8 RB1CC1 SECISBP2 SGPL1 CRLF3 FRAT2 ST8SIA4 ZKSCAN8 KRABD2 GUCY1B1 BTG1 DERL3 LRIG1 CYLD CD53 CD69 ATXN1 TCF7L2 HERC1 GFI1 DBN1 PRKACA KBTBD11 MIER3 ITPRIP TENT5C MAP4K4 ZNFX1 PBXIP1 MYADM RAB37 APPL2 CACNB3 YPEL5 SCML4 KCNJ2 YPEL1 JMY MAML3 WIPF1 CSRNP1 SREBF1 RABGAP1L GHDC HELLS ANKRD44 PPP1R10 CERK AKAP9 C20orf96 ZBTB14 IRAG2 CPAP CNR2 ITPR1 EFCC1 BEND5 DCP2 SOX4 KLF10 ZBTB44 TRERF1 CATSPERZ NUDT11 ADGRE5 P2RY8 S1PR1 BICRAL SSTR2 NRXN2 MGMT HNRNPH1 SYNE3 DEDD2 SUSD4 ZNF14 FMR1 ERG SEC16A N4BP2 NR4A2 CD22 MAP9 MSRA PKN2 LMO7 MINDY1 MFGE8 ARL4A RSAD2 TNKS2 MPPED2 KIF13B RIGI CD74 VPREB3 ARHGAP23 CTSH CD72 SREK1 TNFRSF6B DMPK CRY1 NBAS ELF1 ZMAT1 TNRC6B TSSK4 SUCNR1 APOA1 VASH1 TCF4 CEP135 PRKD2 PDLIM2 ZC2HC1A TCF3 KLHL6 MPZL1 ELK4 ABCD2 LIMCH1 HIC1 TMCC1 ZNF484 TRA2B ARID4A ZRANB1 PPP3CC ZNF107 ZBTB47 AFDN BLK LNPEP ZCCHC14 WASHC4 KAT2B MYCBP2 MGAT4B MOB1B TTF1 CFAP73 TUBA8 BRCA1 ARID5B CD1C MTA3 PARD6B AURKC FMO5 TMEM131L PRKCE TSPAN33 KAZN SH3BP5 DIAPH2 TMEM243 DGKD KEL VPREB1 ADARB1 CEP290 IL16 MSRB3 FER ARAP2 PNPLA7 TBKBP1 SLC9A7 NFKBIZ DCK EIF2B2 GRAMD1B PIK3CA DPF1 PTPN1 CHST15 TRIM23 RASSF4 L3MBTL3 UBALD2 TAPT1 WHAMM CHD9 ATRX SYPL1 RUFY3 JAK1 CD3D HMCES H2BC11 ZMYND12 ARID5A MIMS2 KMT2C UBE2L5 LDLRAD4 FNBP1L ZDBF2 IRF5 ZNF821 JUP SESN1 CCDC121 CEP112 SDE2 PGM2L1 RCSD1 NR1D2 MED13L PLEKHM1 HVCN1 DYNC2H1 GRAP ZMIZ1 IGF2R ST3GAL1 TRIM22 BTN3A1 AKT3 ERO1B FBXO8 EFHB RAG1 LYSMD4 NCK2 N4BP2L1 ZNF680 SLITRK5 FAM241A AUTS2 ATP8A1 TMEM123 TANC1 CCDC186 RRM2B USP44 PLCG1 PCNX1 INPP4B SUN1 ALAS1 BICD2 ANKRD13D BAZ2B FAM161B DYRK3 SH3RF1 TSC22D3 GLRB MAPK8IP3 CDCA7L NOD1 H1-0 TYK2 CRAT ITGA6 ID2 PLXNC1 CDKL2 PNMA1 RSRP1 RAB33B HEXIM2 TAF4 CALCOCO2 SPAG1 RNPC3 ITPKB TTC23L INPP5F CGN ABCA5 CCDC136 KLF12 PRP4K ZNF879 BAMBI C2CD2L ZNF91 NUAK2 PAIP2 TNFRSF14 YPEL4 EVL TENT4B DISP1 NRG2 PHC3 CCM2 LEMD3 EPC2 HELZ2 SAMD15 ZDHHC1 DUSP10 PPP1R18 SNX29 TRANK1 PLIN3 LHPP LKAAEAR1 TAF8 DAGLB LAMC1 IER2 DENND4A MGAT4A BAZ2A PREX1 CGRRF1 COQ10B LZTFL1 ADGRG1 PARP1 LFNG PRKACB MYLK MFSD6 PLEKHA1 GPBAR1 CASP10 HERC6 SYNE2 PPP1R15B ADAM17 CREBBP ROBO2 MZB1 BST1 MARCKSL1 CRYBG1 TIAM2 HDAC7 TLE2 IPCEF1 RAPGEF5 DLG5 HPS4 ZNF154 ARID4B KLC2 RIPOR1 LMBRD1 ARHGAP29 POLQ CD79B PBX1 TM7SF2 KAT6B HMBOX1 FCHO2 IFIT3 TNK2 TULP2 TMEM63B TARS3 PARP11 GFOD1 TAGAP LTB FAM167A WDR26 SEC61A2 UBA7 JMJD1C GADD45A MAN2A1 HS3ST1 CEMIP2 PROM1 TRIP11 MXI1 AMD1 MT-ND1 NTNG2 SH3BGRL3 DOK4 VPS53 ZNF20 LBH TOP6BL ESR1 RTP4 MFSD8 UBALD1 MYO18A TNFRSF21 JUNB HSD17B11 RARA BACH2 GOLGA4 GAB3 DUSP6 OGFRL1 ABCG1 CYTIP RFC3 NFIA SLC16A2 ELF3 MILR1 GPR141 SCHIP1 PANX1 CDK19 OLFML2A NCOA3 CACNA1A SYTL2 CGNL1 H2AC6 ZNF407 ASXL1 SPACA6 UBE2E2 GRIN1 RPGR HDAC5 MYO1C PFKFB4 ANKRD28 MALT1 CISH MEF2C TLE4 ID3 DDX17 N4BP3 PSD3 SH2D3C MRC1 DPAGT1 CLK1 MAGI2 CTNNAL1 TFPI ACSS1 BOD1L1 PIK3R1 CCDC88B CTNNBL1 ZNF677 PDE4D DNAI4 HHEX AHDC1 SOCS2 KAT6A RASA1 TGIF1 TXNIP HEBP2 PCF11 KIF18A HECA UNC79 AKAP12 SASH3 MDM2 RELL1 TTC24 PTGDR BDP1 TSC22D1 CHD6 CALML6 SLC15A2 PDE4B NIPBL CASP7 USP30 REV3L CATSPERG RGL1 TMEM86A PSEN2 KIF3B ABI2 ST3GAL5 NEIL1 RGS19 ITGB1BP2 ESCO1 RNF145 KDM4C CD3G CARS1 ASH1L CD81 SSBP2 CD19 IFIT1 MINDY4 CREBRF MNS1 AP3M2 LILRA2 CETP USP51 ZNF75D JUND LXN YTHDC1 RAG2 TOR1AIP1 TRAM1 AK1 PACSIN1 TMOD2 PLCL2 APOBEC3H CNIH2 DBI SLC8B1 RSPH9 ANGPT2 SPOCK2 GLCCI1 ADRB2 SYNE1 TFDP2 SPRY1 PNISR STX7 HSBP1L1 FAM184B ADGRL2 TOGARAM1 ANKRD26 MEX3C BCR TNFRSF10D VEZF1 CAV1 KLHL18 DYRK2 CD34 BLNK NFIX TSPAN14 SUSD6 CCNG2 CCDC167 GNG5 PTP4A3 CDK5R1 COXFA4 VPS37B TAF3 SCAPER CIRBP YBX3 PRDM8 SLC35E3 CCDC107 IKZF1 TNNT3 KCNG2 ORC6 TBXA2R TMLHE TCAF1 BMPR2 SPTAN1 PIK3AP1 HBB GLS2 KIAA2012 PPP1R16B EFCAB8 CHD7 RNASET2 GPR22 LUC7L3 GAB2 ZNF518A RUBCNL SDC4 NGFR MYO15B H1-10 MYB PARP14 LAMA3 KIF13A PARD3 SLC31A2 CMTM6 H2AC21 MORC4 ROCK1 AMMECR1 CARMIL2 ZSCAN31 INPP4A LBR TMEM156 TTC13 ADGRG6 AHCYL2 ATP10D DTNBP1 IFIT2 SLC4A7 TXNDC11 SAT2 ZBTB1 DUSP14 BTBD3 MST1R RRBP1 DIPK2A PC NIPSNAP3B FOXJ3 CMTM7 ZNF597 GAB1 CHD2 RASSF3 LPAR6 GADD45G LMO4 CASKIN2 RAPGEF2 AIM2 ENC1 PRKCB ARHGEF17 MAP10 RFX3 OSER1 HCST BTG2 KIAA0040 DIPK1A BEX4 C1QTNF1 BMAL1 ZNF736 PCED1A ATM CIC MTSS1 PCDHGC5 TMEM71 TLE1 STK38 SNN STK32C ITM2B CYSLTR1 MPP1 EAF2 SIAH2 ZNF841 FRMD6 ZBTB18 ZAP70 ZNF329 ZBTB10 USP2 ZDHHC18 DPEP1 TPST1 XBP1 LRRC24 KMT2E ZFYVE16 LSR EZR H2AJ FBXO31 TIMP3 SAMD9 ACSL4 CDKN1B FAIM ATPSCKMT IRF4 MND1 H6PD DOCK10 KLHL24 TBC1D17 CTDP1 VOPP1 APOD RAB34 MCTP2 MT-ND4 MMP11 BRD2 TGM2 GALNT10 TRPV2 CD200 DNAJC27
Column: mmc2.xlsx-CD34-Unnamed_34
Caption: unique expression profiles of alarmins (S100), chemokines, and interferon responsive genes (Figure 1F and **Table S1**)  Table S1. Cell counts and FindAllMarkers for scRNA-seq (CD14+, Culture, CD34+)

Genes (158): CTSW TCEAL7 BGN CARF RNF150 SH3KBP1 RANBP1 SLC9A7 MARVELD2 NOVA1 AURKC TUBB ITGB3BP RPS5 PLXNC1 PMP22 RFC4 LIAT1 H1-4 ITGA4 ADGRG1 SPIN4 CPA3 CD81 ACACB FAM3B ACTG1 CDCA8 ACMSD H2AZ2 TCEAL5 CLU ZNF16 TSPAN13 SERINC3 SUCNR1 PYGM ARHGAP27 GPR137C DEPDC1B CTHRC1 LGALS1 MGST1 MCM2 KIF20A C1QBP WIF1 SLC14A1 DNMT1 COL6A2 NNAT IQCN MIF ANGPT2 PLAC8 SPOCK2 PSMB8 RNASEH2B RAD21 RUNX2 GRID2 TUBA1A CDC45 IFITM10 IGFBP6 HP1BP3 FAM184B SYPL1 SPCS3 BEX3 H3C15 MYC NPM3 SLC29A1 IRF8 LAIR1 MSRB3 TMPO ASPM IL18BP SDC1 DNAI4 SLC25A5 RAB27A RPL10A IFNAR1 TUBA1B PPA1 LTBP4 BEX1 GSTM3 CBLN2 PPIB DSG2 LSP1 AKT2 LRCH2 H1-3 RPL3 HMGN5 NR4A1 ST6GALNAC4 SEC61B MCM3 CYB5D2 IFIT5 OSBPL5 JAKMIP1 IL3RA TOP2A CGNL1 FGFR1OP2 RFLNB NUCB2 RAN FAM114A1 CENPX GSN GIPC2 EEF1A1 SH3YL1 ISG15 SLC39A3 ZNF503 ARHGAP22 PLIN3 MST1R PRKDC ZNF521 CEP70 PRSS57 NGLY1 CTSC RRM1 TTC23L MCM6 LAMA3 LKAAEAR1 AURKB KTI12 DCTPP1 VAMP5 HMGA1 EEF1B2 CDK2AP1 DLK1 VAMP8 H2BC9 SUZ12 SMARCA1 ZSCAN31 HOXA7 TLCD5 CTNNAL1 TCF4 RPL32 RAD51 UNC79
Column: mmc2.xlsx-CD34-Unnamed_38
Caption: unique expression profiles of alarmins (S100), chemokines, and interferon responsive genes (Figure 1F and **Table S1**)  Table S1. Cell counts and FindAllMarkers for scRNA-seq (CD14+, Culture, CD34+)

Genes (509): CCND3 CKAP2 RPA3 KIFC1 ABTB1 UHRF2 ATPSCKMT WASF2 ARPP21 ORC6 NEIL3 TBKBP1 ABHD17B PSME2 MT-ND4 SMTN ELFN2 CYSLTR1 ARHGAP11A CAV1 MGAT4B SYNM ARHGEF7 ANP32E SATB1 TACC3 NEK2 SYVN1 VAMP1 RASGRP1 NNAT SUCNR1 HJURP SUZ12 AK1 NIPBL CACNA1A CALM2 CAMK1D MSRB3 DBF4 ZDHHC1 LPGAT1 ZNF20 MIF DBF4B SAMD4A TYW2 CHAF1A NUDT11 ERCC6L PLCXD1 CNTLN AGO4 NCAPG CALML6 TNK2 TXNDC11 HNRNPAB DNAJC9 NUCKS1 GLCCI1 MBNL2 LIMCH1 TPR APBB2 ITPKB MINDY4 CIC RAD51 CCNE2 KIAA0040 NDC80 TYMS DYRK3 ID1 KIF14 MND1 IL4R LEF1 PSTPIP2 TRAM1 INPP5A VPREB1 SLC25A5 SMG1 SIAE PSMA7 ARHGAP21 EAF2 SYMPK EMC9 ZYG11B ADI1 SEC24B MYBL2 KNL1 GPR68 HSPA8 CALM1 NRM SHCBP1 TPM2 CDC25C ADGRG6 PAIP2 LMNB2 CBX4 H1-4 DMPK TMPO PARPBP DNMT1 TPX2 TROAP CORO6 RDM1 FAM184B RGS9 NCAPD2 RAG1 PARP1 AAR2 CDC45 PRKCE DNAAF4 APPL2 CDC6 SETD1B DNAJC27 STAC ID3 LGALS3BP LIPT2 E2F7 DIAPH3 TP53I11 ITPRIP FAIM CALM3 TNFRSF10D DEK COX8A CLSPN LBR FCHSD1 PTPN1 S1PR1 SKI KCNAB3 DEPDC1B LSR HIVEP2 KLF2 E2F1 SGO1 CARHSP1 ARHGAP29 CENPA SLC4A7 AMMECR1 BRCA2 KLF12 AURKA SYNE2 SREBF1 H2BC9 CDKN1B CD81 STMN1 LRIG1 UBALD2 DNM3 TXNIP MARCKSL1 MFHAS1 CAPN3 BCL2L1 MAP7D2 CDCA3 TUBA4A PPP1R37 WDR5B RNF150 DNTT APBB1IP FOXO1 KCNG2 GALNT10 IER5L PLIN3 HP1BP3 NUF2 ABCD2 SNX2 CCDC34 CEP55 MYRIP NSD2 HNRNPA1 CD3D SH3BP5 MTA3 CENPU CDK2AP1 ZIK1 ATAD2 ATAD2B FAT4 CEP295 KAT6A CDKN3 ITGA6 TOP2B SAP25 GMNN AKAP12 CATSPERZ PPP1R16B PIK3CD SMC2 VEZF1 SLC29A1 RAB9A ZBTB37 KIF20B TOP6BL ARHGEF39 TARS3 ENC1 CKAP5 CEP135 HERC6 CARMIL2 RFC3 TP73 MCM4 CCDC167 MNS1 NECAB1 TCF3 FAM219A TK1 BIRC5 SMC6 HHIP CSPP1 HMGN5 BUB1 UBE2L5 DYNC2I2 ZNF436 TRIM59 CFAP73 ITGB3BP HCRT SNX5 RAG2 H2AC8 E2F8 IL1RAP IL7R IL17RE OSBPL5 DPF1 MIS18BP1 CEP70 FRMD6 KIF2C DTNBP1 ARID4A PRKACB KIF11 ATAD5 UBE2S HNRNPA2B1 DEPP1 TUBA1C YPEL5 DYNLL1 ZNF704 HR TSGA10IP ZNF597 ABCG1 MCM3 SFPQ PKMYT1 FKBP4 RFC4 CASC3 RNASEH2B MBNL1 ECT2 CDK1 ID2 TOB1 MCM10 TRIM68 DCTPP1 CYTIP HEBP2 POLE CENPM DBI PELI3 RIPOR1 RNASEH2A ASF1B SPTAN1 CD69 DPEP1 CXCR4 RAB15 CCNA2 E2F2 CXXC5 SLC35E3 UST MORC4 CENPF MMP11 PIDD1 SORL1 PTP4A3 BOD1L1 PHYH CD79B CDKN2C TUBB4B ZNF367 CIT PPM1N JPT1 MST1R GFI1 CTCF MPPED2 OSER1 H2AJ H2AX CHST7 EZH2 PLK1 FAM110A RRM1 CD79A ERGIC1 KDM1B CCDC174 ADGRG1 RELL1 CAGE1 SMCO4 B3GAT2 RAD21 KPNA2 STK32C RSRP1 PSAT1 HMMR ESCO2 NCAPH2 FOXM1 HES6 CDC20 EGFL7 SYPL1 EIF2B2 SHANK3 TLE4 KIF15 H2AZ2 ZWINT RRM2 SECISBP2L PSIP1 CDKN2D TUBB GPRASP1 GTF3C4 GNG5 TTC7A FKBP2 CENPE BTBD7 CENPX RNF145 LYSMD1 MFGE8 PHGDH LMNB1 MDM2 PLCG1 PNMA1 CNTRL GTSE1 SORBS3 HMGA1 PPP2R3A BRCA1 PIGO MELK PIF1 ATP1B3 PGBD4 PALM2AKAP2 TRAF3IP2 H1-3 MT-ND5 TBXA2R ASXL1 ARID5A FBXO31 SMC3 AHDC1 RAN TIAM2 KCNE3 ASPM TUBA1B TMOD2 TOP2A PSMB8 H2AZ1 PCNA GSTM3 ST3GAL5 CHST15 INKA1 DLGAP5 ZMYND12 TTYH3 CCNB1 RAD51AP1 PRR11 TUFT1 SPRY1 SLC27A3 SNCAIP GRK2 MT-CYB SMARCA4 CARS1 NBAS SMC4 KCNA6 CCNB2 H2BC18 IFI27L1 RANBP1 SYTL2 CLIP1 CDC42EP4 CCNF LMO1 LRR1 KIF25 MCM7 LIAT1 FANCI BTBD3 WDR76 VPREB3 DHDDS BACH2 LAMA3 PTTG1 DEPDC1 GPR146 SIAH2 MKI67 BUB3 ZNF484 HMGB3 NPC1 CD3G IFT70A MCM6 ADGRL1 AURKB BDP1 HMGB1 FMR1 C1QBP VEGFB UNG PLCB1 GAS2L3 CDK5RAP2 PRKDC PIMREG GADD45A BARD1 MT1M GRIN1 KIF22 UHRF1 KIF18B SPAG5 PSMB9 NT5DC2 CCNG2 ZNF329 TNS1 NCAPD3 FBXO5 KEL CDCA8
Column: mmc2.xlsx-CD34-Unnamed_42
Caption: unique expression profiles of alarmins (S100), chemokines, and interferon responsive genes (Figure 1F and **Table S1**)  Table S1. Cell counts and FindAllMarkers for scRNA-seq (CD14+, Culture, CD34+)

Genes (217): PAPSS2 USP44 IFIT1 RPL27A TGFB1 ADCY6 TRPC6 MCM3 GATA1 CDK6 GRAMD1C GNA15 AMD1 ANGPT2 P2RX1 FERMT3 MMRN1 ISG15 VASP FHL2 HPSE MCM2 STAP1 RNF130 DBN1 MGLL PPBP CD47 CMTM5 NT5M EIF4A2 MED12L TUBA4A LKAAEAR1 LRRC75B MKI67 DLK1 CCDC97 ESAM ATP2A3 TGFB1I1 GP9 FAM184B GMPR TCAF1 HSP90AB1 DHRS3 DIPK1B SH3RF2 MCM6 HBG2 RGS18 RACK1 CAVIN2 POFUT1 TCEAL7 EEF1A1 ADGRG1 RPS4X BEX3 CTNNBL1 INKA1 WRN RAMP1 XK DNAAF4 ZBTB16 MANF KCNA6 IRAG1 PF4 SMC1A NEXN NDFIP1 RANBP1 TREML1 ATF3 TRIM23 ZBTB20 PDLIM1 DBF4B RPS5 NRGN CFAP210 UBB SLC14A1 CLU MIMS2 SQSTM1 LMO2 METTL23 LAT ACACB HMGA1 HSD17B11 TULP2 ACSM3 SLC39A3 IL18BP RNF24 DNAI4 CGNL1 FGFR1OP2 STAC MCM4 TESPA1 CA1 IL37 DCHS1 S100A10 VWF MS4A2 SHANK3 ITGA4 AQP3 F13A1 GP1BB ZNF180 ACTN1 LRCH2 SYPL1 DNM3 GCNT4 OGN SELP DNMT1 DYNLL1 CPA3 MYL12A WIPF1 PIP ALDH1A1 AHSP RPL10 TNFRSF14 TLN1 SMKR1 NT5C3A GATA2 KLHL13 NFKBIA TPM1 PDE3A ANK1 RGS10 SUSD6 BIN2 CENPE GAL RPL10A MCM5 FOS DSEL TIMP3 HTR2A RBPMS2 LTBP1 RAP1B FLI1 FADS3 MLLT11 COXFA4 PRSS57 DSC2 MAST4 DOCK3 TPR HSPB1 SERPINE2 CENPX CSF1 ELOVL7 RHAG ATP6V0A2 DAAM1 DDAH2 TUBA1A TAGLN2 GFI1B TMOD1 CD82 TNFSF10 NIPSNAP3B TPM4 MT-CO1 SYNGR4 CALD1 PDE5A PROS1 SMARCA1 HEMGN RDM1 TESC PRKACB FADS2 DCTPP1 ACTB ENG ANXA4 RILPL1 HMGB3 PLAAT4 HSBP1L1 TTYH3 DMPK RAN CKAP2L RPL32 GSTP1 TSPAN32 PRG3 GSN ITGA2B LIMS1 PARVB CDK2AP1 RPL3
Column: mmc2.xlsx-CD34-Unnamed_46
Caption: unique expression profiles of alarmins (S100), chemokines, and interferon responsive genes (Figure 1F and **Table S1**)  Table S1. Cell counts and FindAllMarkers for scRNA-seq (CD14+, Culture, CD34+)

Genes (193): SELL SIAH2 STX3 FYB1 TP53I11 TULP3 SH3KBP1 ZNF503 MT-CO1 MYO1E MYL12A BST2 HMGN5 PNOC BTBD3 TSC22D1 USP24 PHC3 CD2 ETS1 VWA3B POFUT4 EPHX1 FAM167A RUNX2 KTI12 PACSIN1 SH3BP5 PTP4A3 TBKBP1 LGALS1 TOB1 PLAG1 PLAC8 IRF8 GSN APEX1 DENND2B AURKC TNNI2 SMARCA1 ARHGAP27 CRELD2 MANF SKIL SKI TAGLN2 FAM81A CASC3 PPP1R15A RNF150 DCN PPIB PIP ZNF180 NGFR TCF4 HVCN1 PIK3CD IFI16 CAPN3 ZDHHC1 SCN9A PMP22 HS3ST1 TCEAL7 DYRK3 SNX9 TRIM23 HERC6 RHOC PPM1J ITPRIP RPL3 NGLY1 HSPB1 CHST7 ZMIZ1 IFITM10 LIX1 TMEM273 TMEM131L BICD2 GUCY1A1 CD164 TENT5C IRF7 CCL4L1 FAM184B SLC25A5 CLNK RUNX1 RPL10 ARF6 MICAL1 GNG5 BGLAP CTSC TXN LZTFL1 GJC2 TCF7 CARHSP1 ATP6V0A2 PTGDR C1QBP MAPKAPK2 CD81 FCGRT INKA1 ABCD2 TAMALIN PYGM ATP13A2 MED12L SEL1L3 CEP70 CDK6 NAGK ITM2C LITAF TRAF3IP3 LAIR1 ITGA4 VAMP5 FLT3 IL3RA TCEAL5 CYB5D2 SEC61B GNB5 ZNF16 UBB MPZL1 GSTA4 NR4A2 CYB5A SDC1 ZCCHC3 ZDHHC18 ACTG1 ISG15 FAXDC2 TNFRSF14 VAMP8 TSPYL5 CCDC50 TGFBR3 VEGFB TENT4B CORO1A MZB1 PSMB8 RAN ST6GALNAC4 ZNF879 ADCY6 MYO18A RAMP1 CXXC5 BCL2 SPCS3 LSP1 PDLIM2 LRIG1 CHPF SLC52A1 RUFY3 RFLNB SOX4 PPA1 TTC23L CAGE1 GNA15 AP1S2 MARVELD2 BMAL1 MIF IL17RE MED13L YPEL5 ENHO ITGB7 UNG PLAAT4 TNS1 IER3 CDK5R1 HSP90AB1 UGCG ERGIC1 BTG1 NEGR1
Column: mmc2.xlsx-CD34-Unnamed_50
Caption: unique expression profiles of alarmins (S100), chemokines, and interferon responsive genes (Figure 1F and **Table S1**)  Table S1. Cell counts and FindAllMarkers for scRNA-seq (CD14+, Culture, CD34+)

Genes (390): TBKBP1 RAG2 TMEM131L ETV2 PDLIM2 SUCNR1 VPREB3 HMGN3 APOD CPAP ITPRIP UHRF1 NLRC5 SCHIP1 TRIM59 BRWD1 ZBTB6 MDM2 PELI3 CFAP210 DPP9 REXO2 ORC6 MST1R RAPGEF5 TCF7 PPP1R37 MPP1 GLCCI1 PPM1N PLIN3 MED20 ARPP21 PLAAT4 CHST15 BEND5 TMEM156 DLG5 BTBD3 RRBP1 SEC24B CD3G PSIP1 MAVS C1QBP HNRNPA1 CCNE2 MBNL1 ST3GAL5 SLC66A3 LEF1 UST CNIH2 MT-ATP8 MT-ND5 DEK EVL THAP1 MT-ND4L PPP1R15B HEXIM2 BCLAF3 PRKD2 CALML6 RPL3 SNX2 KIF13B CCND3 DNMT1 MCM3 TYW2 APOL6 CORO2A SLC35E3 PLEKHM1 LRRC24 VPREB1 MCM5 MCM7 RACK1 PSMA7 SORL1 PTGDR LIMCH1 LMO1 INPP5A SAMD15 CARHSP1 CARMIL2 SNCAIP SSTR2 TGFB2 GPR155 SERPINI1 AVIL TRIP11 IL7R AKT2 CD53 HOXA10 GNG5 HERC6 DNAI4 MAP7D2 ATP10D TRAF3IP2 MT-ND6 LRR1 KEL CENPN TXNIP SMC3 MCM2 PSAT1 PHYH HECA RNF24 MAP1A TNFRSF21 TSGA10IP SOX4 GADD45G MMP28 TRAM1 MZB1 RETREG1 MT-CYB ZFP36L2 SUSD4 MGLL ZNF597 ITGAD TRIM23 FAM219A TIAM2 PARP11 PDE7B MCM4 RNASEH2B CHST7 POLE MLXIP SMARCA4 CMTM6 SMIM14 PJVK ITGA6 ZBTB14 CISH DPF1 SMC1A LPAR6 SMCO4 RAB40AL ZNF329 GJC2 DBI APPL2 PLXNA3 RABEP2 FYN FKBP4 P2RY8 ID3 KIAA0040 CD81 CDC20 ELFN2 ISG15 H1-4 CBR1 MYO6 ERGIC1 MIMS2 CAPN3 PRKCB DBF4B SQLE RFLNB PAG1 IFIT5 TCF7L2 HRK HNRNPU PSD3 VEGFB VAMP5 PLCXD1 SUZ12 SIAH2 ARHGEF17 CCDC167 FBXO31 WASF2 APBB2 PAX5 TTC7A GPRASP1 PLK2 HELLS VPS53 TAF4 FLVCR1 CCDC136 DNAJB13 ADI1 HSPD1 GALNT10 PYHIN1 SMG1 ARID4B PNPLA8 LIAT1 POLA1 AK1 LRCH2 ZBTB21 RPL10 MPPED2 TLE4 PHGDH MMP11 PARP1 HNRNPAB TNFRSF1A CD3D SOCS2 UBE2L5 SPIN4 DYNC2I2 MYLIP C2CD2L ZMIZ1 RIPOR1 MND1 DPYSL2 PRKDC ATAD5 ABI2 NBAS TRIM22 AUTS2 HIVEP1 MKI67 CTSH CKAP5 GNG11 PPA1 PCNA FAM3B IER5L DMPK NRXN2 PTP4A3 MRC1 CD200 WRN TK1 NUDT11 ZHX2 LMO7 AHCYL2 HES6 MYBL2 YPEL1 PSME2 MT-ND4 TNS1 MCM10 WDR76 GRIN1 FRAT2 KCNG2 CRY1 AHDC1 ARHGEF7 GCSAM HR AKAP12 DPAGT1 ARHGAP29 CD69 MCM6 METTL23 NSD2 THSD7A NGLY1 DDIT4 RAB9A MORC4 CYFIP2 HNRNPA2B1 RAN HHIP PRKACB SLC25A5 DCTPP1 NCOA7 MLEC BOD1L1 MEX3C ZDBF2 KAZN NOLC1 CENPU H2BC11 NT5C2 TRPV2 CCDC186 UACA NUCLEOLIN RAG1 CDK2AP1 IL17RE CENPX B3GAT2 DISP1 RGS9 MILR1 SPATS2L ID2 LIPT2 E2F2 SH3YL1 MYLK SLC1A5 KCNE3 ZNF442 BTG2 CAMK1D ZC3HC1 GLS2 H6PD CDKL3 FRMD6 CAGE1 CD19 ZDHHC1 GNB5 TCAF1 TRIM68 C1QTNF1 MT-CO1 CBX4 SNX25 KCNAB3 GNL1 NCK2 GDF11 DNTT RELL1 PAIP2 CTDSP2 SYNM SH3RF1 PCMTD1 ABCG1 ADGRL2 CDC6 PLCG1 PCF11 HIP1R SPRY1 DCHS1 OTUD1 ZAP70 LAMC1 AP4B1 RANBP1 CD79B CDC42EP4 ITM2B ATP1B3 IRF1 SORBS3 TP73 FAM184B GRK2 INPP4B BLNK MYB DOK4 KIF25 RPA3 TNK2 ADD3 UHRF2 E2F1 EFHB FAIM
Column: mmc2.xlsx-CD34-Unnamed_54
Caption: unique expression profiles of alarmins (S100), chemokines, and interferon responsive genes (Figure 1F and **Table S1**)  Table S1. Cell counts and FindAllMarkers for scRNA-seq (CD14+, Culture, CD34+)

Genes (87): CTSG NCOA4 RPL7A P4HB PDIA4 SYTL2 RAB44 MNMIP1 PRG3 CMA1 RPS23 BEX1 MPO SLC2A5 RPS4X MLEC ALAS1 RPL32 RPLP0 SEC61B SIAE PLCB1 ATAD2 ARL2BP MYBL1 RPL12 CAVIN1 BEX3 MS4A3 C1QBP SYNGR1 ANXA3 SRGN ELF1 FKBP2 KIF13B TEKT2 BCL2L11 PPIB RPL22L1 NDUFB9 EEF1B2 ALOX12 RNASE10 VAMP8 RPS7 RPL18 MT-CO2 RASSF2 MT1M FAM107B MT-ND2 AKT2 PROM1 VWA3B TYW2 UNC79 IFI27L1 SDF2L1 ELANE AZU1 HOMER3 CLEC11A SERPINB1 CALML6 RPL28 CEP290 PRTN3 CAV2 AKR1B1 RPLP1 PDIA6 RPS12 ZC3HC1 MIF CD33 CST7 MRPL23 CYP39A1 ANPEP PPA1 PLA2G6 MRPL33 RPL10 NUCB2 GSTP1 MGST1
Column: mmc2.xlsx-CD34-Unnamed_58
Caption: unique expression profiles of alarmins (S100), chemokines, and interferon responsive genes (Figure 1F and **Table S1**)  Table S1. Cell counts and FindAllMarkers for scRNA-seq (CD14+, Culture, CD34+)

Genes (178): PDE5A PRR11 RNASE10 PRC1 CSF2RA SGO1 SLC39A3 KTN1 ADCY7 UBALD2 CATIP ARL2BP ACTB TRIM59 PRSS57 RBM47 PCF11 PLK1 HNRNPA1 CALM2 ZNF503 CEP70 KIF20B HMGB3 TMEM123 RALGPS1 TXN CTSG AURKA PIF1 ZBTB7B TOP2A FGL2 KIFC1 MKI67 CAPN2 CCNB2 PBX4 ANXA4 CAPG RAB44 HOXA10 MFSD1 ITPRIP DYNLL1 ACTR2 CEP350 EIF3A KNL1 CORO1A CTHRC1 CD47 PLD3 NDFIP1 RAD21 TUBA4A CDC20 EAF2 SAMHD1 CD63 NUF2 PPP1R9B LYZ FKBP2 PIMREG CCNA2 JPT1 SERPINB10 BUB3 CKAP4 TMEM71 FANCI HNRNPA2B1 SYPL1 KEL CNTRL CENPE DLGAP5 CCNB1 CCNG2 TPX2 RGS19 KPNA2 ASPM SPAG5 RDH5 SLC16A3 PITPNM1 IRF5 KIF4A TUBA1C HJURP GIMAP7 CORO2A CENPF LACTB ANGPT2 ANXA2 KIF18B CASC3 H2AZ2 ANP32E NNAT GTSE1 MLEC ENTPD1 CALM1 LCP1 ARHGEF39 SETD1B NCAPG HP1BP3 KIF22 HCK HDAC7 CD40LG LMO2 KIF20A HMMR TRAF3IP3 RAN INTS6 ITSN1 PIK3CD SHCBP1 PLEC HEXIM1 DEPDC1 GPR141 CAP1 TRIM68 CD82 TTC23L TUBB4B CDCA8 CTNNBL1 ECT2 CDC25C FAR1 KIF15 STAC3 NCAPD2 ZNF16 OAZ1 LBR AP1S2 HSBP1 BAALC CAVIN3 ACTR3 NID1 DBN1 CALM3 EPHB3 NFE2 MT1M KIF18A TAL2 CKAP5 GPR84 ZYG11B ASAP1 LTB4R MNDA DEPDC1B NFE2L2 SFPQ IFI16 WIPF2 MLLT11 TACC3 GBA1 DBF4 RHEX SOX4 PTTG1 TIFAB CIMAP1B
Column: mmc2.xlsx-CD34-Unnamed_62
Caption: unique expression profiles of alarmins (S100), chemokines, and interferon responsive genes (Figure 1F and **Table S1**)  Table S1. Cell counts and FindAllMarkers for scRNA-seq (CD14+, Culture, CD34+)

Genes (128): EGR1 ATP9A CYB5D2 P4HB MT-ND2 PRG3 RTN2 LRRC75A AMD1 VPS13C CRELD2 HSD17B11 EEF1A1 TRAF3IP3 ARHGEF12 DPP4 AFF2 SLC43A3 P2RY14 ANXA4 COX7A1 MAVS YPEL5 CD82 RREB1 LRCH2 GATA2 ZNF484 NCOA4 PAPSS1 RIPK2 LPCAT2 OSBPL10 IKZF2 NDUFB9 LRCH4 CEBPE CTNNBL1 RPLP0 RPS23 ZNF44 SRGN MLEC CSF1 ITM2B WIPF2 RPL10A RPS5 CITED2 TENT5A FGFR1OP2 SLC35F3 SUSD6 RAB44 TSPYL2 CAGE1 FAM107B RPL32 RNF130 ERN1 IFIT1 PNPLA8 FRMD6 RPL10 SLC40A1 CPVL RNASE10 CD84 BAZ2B CDKN1C RUNX1 ZNF677 NFKBIZ CMA1 RGS2 WIPF1 OGN VAT1 CA5A DHRS3 NNAT PCED1A SNX9 MLLT3 GRID2 RPL12 SUCO HYAL3 ASAH1 NFE2 PIK3R1 UBA7 CPA3 CLU RPL3 MS4A2 RPL28 MS4A3 RPLP1 USP24 ZBTB37 DYNLL1 SLC38A8 ANGPT2 LRP3 PRSS57 ALOX15 RAB40AL SLC39A3 PSTPIP2 TENT5C RPS4X VPS8 SAT1 RHEX ZNF521 FNDC3B PROM1 LRRC75B PPP1R37 ELF1 GSE1 RACK1 RPL18 CACNA1F ID1 MT-ND1 STXBP5
Column: mmc2.xlsx-CD34-Unnamed_66
Caption: unique expression profiles of alarmins (S100), chemokines, and interferon responsive genes (Figure 1F and **Table S1**)  Table S1. Cell counts and FindAllMarkers for scRNA-seq (CD14+, Culture, CD34+)

Genes (92): LYN BCL2A1 MALT1 CCL21 BCL2L1 UBE2I TRAF1 CD40 CD40LG CSNK2A1 GADD45B RIPK1 TRIM25 RIGI MYD88 TIRAP LTA TRAF5 TRAF2 TAB2 TNFRSF1A TICAM2 CCL13 CXCL12 CD14 BCL2 PIDD1 BIRC3 NFKB2 TNFSF13B IL1R1 LAT LTB PLCG2 CARD14 BIRC2 LBP CCL4 RELA TNFSF14 TAB3 NFKBIA PLAU TAB1 TLR4 ERC1 LCK MAP3K14 ATM XIAP TICAM1 CARD11 PRKCB LTBR VCAM1 LY96 CXCL2 IKBKB TNFRSF11A MAP3K7 BCL10 CFLAR CSNK2A3 ICAM1 SYK CSNK2B CCL19 RELB TNF TRADD TRAF3 PIAS4 TNFRSF13C BLNK CHUK PTGS2 PRKCQ TRAF6 CSNK2A2 IL1B IRAK4 PARP1 CXCL8 IRAK1 PLCG1 IKBKG CARD10 NFKB1 CCL4L2 TNFAIP3 BTK TNFSF11
Column: mmc3.xlsx-supp_table_4-Supplementary_Table_2
Caption: with the AddModuleScore function. A list of all module scores can be found in **Table S2**  Table S2. Module score gene lists

Genes (287): ACVR2A GDF3 CCL23 IL10RA TNFRSF11B IFNAR1 TNFRSF1A PPBP IL32 CCL19 ACVR1 IFNA13 IL24 TGFBR2 CCL14 CTF1 IFNLR1 IL17RC CCL16 IL13RA2 INHBE GDF7 CCR7 IL1R1 TNFRSF9 CSF3R NGF NODAL CCL3L3 CCR6 IL12RB2 LTB MPL IL17D IL17C CCR9 IL21 CXCR6 AMH TNFSF10 CXCL13 TNFRSF8 CSF3 IL3 CLCF1 TSLP IL15 BMP4 ACVR1C CXCL8 IFNA17 NGFR CXCL10 IL33R IL2RG ACVRL1 CCR3 ACKR3 IL36B CCL21 TNFSF9 BMPR1A IL3RA GDF11 IFNA4 CD4 TNFSF15 CRLF2 IL13 TNFRSF10D BMP10 TNFRSF19 CCR1 CX3CR1 GDF10 TNFRSF10A CXCR3 BMP6 CXCR4 CCL4L2 IFNGR2 IL36R IL26 CSF2RB IFNA8 TNFSF13 GDF2 CCL1 IL27RA IL2 INHBC CCL3 TNFSF18 CXCL3 BMPR2 BMPR1B TNFRSF11A IL18RAP IL17A IL19 TNFRSF10C CCR2 IL2RA IL15RA IFNGR1 IL31 GDF15 CCL18 IFNA10 TNFRSF21 IL21R TNFRSF13B TNFSF8 CCL8 IFNL3 GHR TGFB1 CSF1R TNFSF11 CCL11 GDF9 IL13RA1 TNFSF13B IL36A IL10 IFNE EPOR IL1B IL22 GH1 IFNA14 IFNA16 TNFRSF1B TGFBR1 CCL5 IL17F CXCL5 IL18R1 CCL2 IL7 IL36RN BMP3 IL6 IL5 OSMR LIFR CCR4 TNFSF12 CSF2RA IFNL2 IFNW1 BMP8A CSF2 PF4 CSH1 LTBR TNF IL6ST IL4R IL4 CXCL17 TNFRSF10B CCL26 IL36G IL1RAP CNTF TGFB2 BMP5 CXCL9 CCR5 IL5RA XCR1 ACVR1B IL6R OSM IFNA5 TNFRSF17 IL11RA IFNL1 CCR10 IL7R IL20RB IL1A BMP8B CSH2 ACVR2B IFNAR2 THPO EPO MSTN IL17B CERS1 CCL28 CCL4 IL10RB TNFRSF4 TNFRSF6B TNFSF14 IFNA6 FAS CXCL14 INHA GH2 FASLG RELT IL25 ACKR4 EDA XCL1 CSF1 TNFRSF14 IFNK CXCL12 IL17RA CCL15 IL18 TGFB3 IL17RE CCL27 BMP15 IL11 IL33 PRL IL12A TNFRSF18 TNFSF4 XCL2 IL1R2 TNFRSF13C CXCL2 CXCL16 CCR8 IL12RB1 IFNA7 IL17RB CCL17 IL31RA IFNB1 CXCR2 IFNA2 CXCR1 CXCL1 CXCR5 IL16 IL9R IL1RN IL9 LIF CXCL11 CX3CL1 IL20 IL23R IFNA1 IFNA21 INHBA PRLR GDF5 IL20RA LEP IL34 PF4V1 IL23A CCL13 CCL7 BMP2 IL27 LEPR CNTFR CCL24 IL22RA1 CCL22 BMP7 CCL20 IL12B EDA2R CD40 TNFRSF12A CD40LG CD70 IL38 GDF6 CXCL6 AMHR2 EDAR CCL25 INHBB LTA
Column: mmc3.xlsx-supp_table_4-Unnamed_1
Caption: with the AddModuleScore function. A list of all module scores can be found in **Table S2**  Table S2. Module score gene lists

Genes (442): TRPM2 GSS ALAD EIF2S1 MAPK9 SELENOK COA8 NCF1 GJB2 NME2 RHOB CYP1B1 NOX5 CYBA P4HB TNFAIP3 HGF SFPQ KPNA4 IL10 MTF1 SOD3 BAG5 PDK1 PSMB5 SRC SPHK1 PSAP VRK2 XPA CYCS NCF4 FUT8 MAPK8 ATG7 SELENOP FZD1 TPO RRM2B HIF1A AIF1 GSR LONP1 RAD52 PRDX6 CRYAB PRKN RACK1 NDUFS8 ECT2 HBA2 PSIP1 TP53 ABCC2 VKORC1L1 RWDD1 MT-ND6 CBX8 ROMO1 DUOX2 MMP14 MYB MCTP1 STAR STAT1 ERCC2 KLF4 FGF8 LRRK2 CAMKK2 SIRT3 GPX3 PPP5C HSF1 SIN3A TREX1 HDAC2 FXN TRPA1 VNN1 NUDT2 SUMO4 MSRA PCGF2 MGAT3 HYAL1 GPX6 RGN PRDX3 TXNIP PLK3 PDGFRA GSTP1 PPP2CB SCARA3 TRAF2 FBLN5 GPX2 TNF PRODH ARG1 OGG1 IL6 MAPK13 EPX ARNT FBXO7 ALS2 GPX7 SLC8A1 RBM11 NET1 ADNP2 PDCD10 GCH1 FKBP1B MMP3 EEF2 WNT16 MAPK7 PRDX4 NUDT1 MAPKAP1 NME5 PDK2 HAO1 DIABLO PNPT1 MCL1 EPAS1 MT3 GPX4 SESN3 TLDC2 ANGPTL7 HNRNPD NFE2L2 SIGMAR1 ENDOG SZT2 RIPK1 RGS14 HNRNPM NONO PRDX5 SNCA MYEF2 SESN2 LDHA BCL2 MSRB2 DPEP1 C19orf12 ATF4 NOS3 GCLC NFE2L1 GLRX2 MAPT CST3 PPARGC1B STX4 DAPK1 KRT1 ERCC8 APTX HBB TP53INP1 SRXN1 ETV5 ZNF580 TPM1 OXR1 LCN2 PDE8A JUN AKT1 AXL NAPRT NCF2 CFLAR DHCR24 MET PXN ATP13A2 ACOX2 ADIPOQ FABP1 PRR5L PPARGC1A CRYGD TRA2B STC2 STX2 S100A7 AIFM1 MAPK3 PNKP G6PD NOL3 MEAK7 PYCR2 MTR PLEKHA1 MB STK25 UBQLN1 CASP3 APOD TMEM161A ATRN COL1A1 PYROXD1 HMOX1 ERCC6 PARP1 UCP1 FOSL1 DHRS2 PRKRA BRF2 SLC1A1 GPX8 MT-ND1 PDGFRB SLC7A11 UBE3A WRN TXN2 NUDT15 ARL6IP5 PRKAA2 NDUFA6 DUOX1 APOA4 ADPRS TAT TSC1 MAP3K5 KDM6B CRK ADA PTPRN SP1 PAGE4 MICB PDGFD FER MT-ND3 FANCD2 KCNC2 ANXA1 PTK2B CAT MT-CO1 AKR1C3 FOS AQP1 GUCY1B1 ATP7A ZC3H12A HBA1 PRDX1 CCR7 NQO1 XRCC1 NME8 PRKCD NOX1 CCS HTRA2 MDM2 SELENON APP SCGB1A1 PSEN1 TXN MBL2 ERCC6L2 LANCL1 MSRB3 PXDN PRKAA1 ZNF622 NR4A3 PPP1R15B KLF2 MPO PRNP HSPD1 IDH1 HMOX2 HP CYGB NDUFB4 SIRPA APEX1 AREG RPS3 TOR1A EGFR PENK TBC1D24 ALDH3B1 SESN1 CDK1 STOX1 RBPMS MPV17 FOXO3 AGAP3 SIRT2 UCP3 LPO ERCC1 OXSR1 PLA2R1 GPX5 ALOX5 NR4A2 AIFM2 KCNA5 CHUK HDAC6 STK26 GSKIP ABL1 IL18RAP PML MMP9 PCNA PON2 EDN1 OSER1 HSPA1A PINK1 CD36 STAU1 DNM2 CCNA2 TXNRD1 CYBB MELK PTGS1 CDK2 NDUFS2 NDUFA12 LIAS SDC1 IMPACT CHRNA4 PAX2 TLR6 REST PARK7 SELENOS ETS1 ADAM9 ERO1A CPEB2 RNF112 APOE PRKD1 GPX1 ANKZF1 BAD DHFR STAT6 PDLIM1 SLC25A24 CCL19 CHD6 EGLN1 NEIL1 SOD2 SOD1 NCOA7 SLC23A2 TLR4 PAWR TRPC6 SIRT1 CD38 GPR37L1 NOX4 ATP2A2 WNT1 UCN IPCEF1 HSPA1B FANCC MMP2 INS FOXO1 CA3 PYCR1 MT-ND5 HYAL2 PRDX2 SGK2 EZH2 JAK2 KEAP1 PPIF RELA BTK TRAP1 ZNF277 BAK1 FYN GATA4 HSPB1 SETX DUSP1 GGT7 ERCC3 MGST1 FBXW7 MAP1LC3A MACROH2A1 ABCD1 TXNRD2 PTGS2 ANKRD2 STK24 BMAL1 DGKK SMPD3 ETFDH MAPK1 BNIP3 CAPN2 ATOX1 PTPRK PXDNL RIPK3 CYP2E1 CTNNB1 GCLM BMP7 PKD2 GPR37
Column: mmc3.xlsx-supp_table_4-Unnamed_2
Caption: with the AddModuleScore function. A list of all module scores can be found in **Table S2**  Table S2. Module score gene lists

Paper: PMC10545484 (part 3 of 4)
